Gene lists read by software from the paper's tables and supplementary files (Rummagene). Names were converted to human gene symbols, whatever the organism studied; row order is not kept.

Genes (295): ACBD6, ACTB, ALKBH5, ALYREF, AMOT, AMZ2, ANKRD13A, ANKRD17, APP, ARL6IP5, ARMCX5, ARPC5, ASPH, ATG12, ATP5F1B, ATP5F1E, ATP5MK, ATXN1, AZIN1, BAG4, BCLAF1, BCOR, BNIP3L, BRD1, BRWD1, BTF3L4, C9orf40, CAND1, CAPRIN1, CARNMT1, CBFB, CCDC50, CCNA2, CCND2, CCT4, CD47, CDC5L, CDC6, CDC73, CDK6, CDKN2AIP, CDV3, CENPN, CHCHD2, CNBP, COMMD2, COX11, COX15, CPNE1, CREBZF, CSDE1, CSNK1A1, CTNNB1, CXADR, CYP51A1, DDX17, DDX46, DDX5, DEK, DHX30, DIS3, DLD, DMKN, DNAJB6, DNM1L, DR1, EBF3, EEF1E1, EGLN1, EIF1AX, EIF4B, EIF6, ELP5, ENAH, ERO1A, ETNK1, EXO1, FAM241A, FAM76B, FBXO22, FTSJ1, FUBP1, FUBP3, GABRB3, GATC, GDI2, GFOD2, GFPT1, GGCT, GNAS, GNB1, GNB1L, GOLPH3, GOPC, GOSR2, GPR180, GRSF1, GSPT1, H2AZ1, H3-3A, H3-3B, HACD3, HDAC2, HELLS, HMGA2, HMGB1, HMGN1, HMGN2, HNRNPA3, HNRNPDL, HNRNPK, HOXA9, HOXD13, HS6ST2, HSBP1, HSP90AA1, HSPA14, HSPA5, ID4, IFRD1, IFT57, INPP4A, IPO9, IQGAP1, IRF2BP2, ITM2B, JMY, KHDRBS1, KIAA0408, KLHL42, LAMP2, LANCL1, LARP6, LIMS1, LMNB2, LYPLA1, MAPK1IP1L, MAT2A, MCFD2, MCMBP, MCUR1, MECP2, METAP2, METTL9, MIB1, MINPP1, MIS18A, MLLT10, MPI, MRE11, MRPL3, MRPL52, MSANTD3, MSH2, MTCH2, MTDH, MTHFD2, MYEF2, MYNN, MZT1, NAA38, NAA50, NAP1L1, NARS2, NCAPH2, NDFIP2, NDUFC2-KCTD14, NEFL, NIFK, NIN, NOL7, NR2F2, NSD2, NSL1, NUCKS1, NUFIP2, NUP133, NUP153, OCIAD1, OSBPL3, PCSK6, PERP, PFN2, PGRMC1, PHIP, PKM, PM20D2, PMAIP1, POLE3, PPAT, PPM1D, PPP2R5A, PPP4R3B, PRDX4, PRKAR1A, PRMT2, PRPF40A, PTMA, PYCR1, RAB10, RAD23B, RAP1A, RBFOX2, RBIS, RBM3, RBM39, RDH10, REEP5, RFK, RNF138, RPAIN, RPL17, RPP14, RPRD1A, RPS10-NUDT3, RTKN2, RWDD1, SAR1B, SDC2, SDE2, SEC16A, SERBP1, SERP1, SET, SF3B3, SINHCAF, SLC1A4, SLC25A3, SLC25A46, SLC39A1, SLC4A5, SLC6A15, SLF2, SMAD4, SMARCA5, SNRPD1, SNX14, SNX5, SOD2, SPECC1, SPRTN, SRSF1, SRSF10, SRSF7, SSR3, ST13, STRAP, SUN1, TAF5L, TAF9, TARS1, TCP1, TDG, TFAM, TFRC, THOC2, TIAM1, TLK2, TM7SF3, TMCO1, TMED5, TMEM123, TMEM237, TMEM33, TMX1, TOMM70, TRA2B, TRAPPC8, TSPAN2, TXNRD3, U2AF1, UBE2D2, UBN2, UCHL5, UHMK1, UHRF1, USP1, USP38, USP9X, VHL, VIM, VMA21, WWP2, XPOT, YBX1, YWHAQ, ZBTB10, ZFAND1, ZMYND11, ZNF367, ZNF451, ZNF561, ZNF655, ZNF678, ZXDC
Column: supp_gkv194_nar-00200-a-2015-File004.xlsx-S11-List_of_significantly_differentially_expressed_exons_between_a-_and_b-_cultures_in_samples_depleted_of_rRNA
Caption: SUPPLEMENTARY DATA

Genes (13): CDC5L, MCM5, PLRG1, SAP18, SF3B1, SF3B3, SF3B6, SNRPA1, SNU13, SON, SRSF1, U2AF2, ZCCHC8
Column: gkv194.nxml--Partner_gene
Caption: Over 25% (**1**)  Gene- and exon-level alterations of high-confidence interaction partners of U2AF35 in ab- cellsU2AF2SRSF1SF3B3SF3B14SF3B1CDC5LPLRG1ZCCHC8U2AF26SNRPA1SAP18SONMCM5NHP2L1

Paper: PMC4402522 (part 4 of 4)
